Paper: PMC3372310
Gene lists read by software from the paper's tables and supplementary files (Rummagene). Names were converted to human gene symbols, whatever the organism studied; row order is not kept.

Column: CRP2012-180297.nxml--Gene_affected
Caption: maps to 9q34-35, have been associated with BAV in a small number of families (**Table 1**)  Human gene mutation and phenotype associated with bicuspid aortic valve formationNOTCH1GATA6FBN1TGFBR2ACTA2HOXA1KCNJ2
Genes (7): ACTA2, FBN1, GATA6, HOXA1, KCNJ2, NOTCH1, TGFBR2
